Paper: PMC3718780 (part 1 of 4)
Source: Rummagene, which extracts columns of genes from supplementary tables. Genes are given as human symbols even where the study used another organism, and not in the table's order.

Column: pone.0068415.s017.xlsx-MDDC-Table_S4_The_differentially_expressed_genes_in_MDDCs_after_10µg_ml_ZnO-1_exposure; pone.0068415.s017.xlsx-MDDC-Unnamed_16
Caption: , **Table S4**  The differentially expressed genes in the Illumina study. (XLSX)  Click here for additional data file
Genes (10): MT1E, MT1A, MT1M, MT1X, MED8, MT2A, MT1F, EXOG, MT1G, MT1H

Column: pone.0068415.s017.xlsx-MDDC-Unnamed_28
Caption: , **Table S4**  The differentially expressed genes in the Illumina study. (XLSX)  Click here for additional data file
Genes (9): MT1E, MT1F, MT1A, MT1G, MT2A, MT1H, MT1M, EXOG, MT1X

Column: pone.0068415.s017.xlsx-HMDM-Table_S4_The_differentially_expressed_genes_in_HMDM_cells_after_10µg_ml_ZnO-1_exposure; pone.0068415.s017.xlsx-HMDM-Unnamed_16
Caption: , **Table S4**  The differentially expressed genes in the Illumina study. (XLSX)  Click here for additional data file
Genes (2482): MMGT1, THBS1, HEY1, SP110, HSPB1, SLC16A3, CD1C, TBCE, EIF4G2, GIMAP7, MAPK1, HNMT, VMO1, CPD, NCOA1, CLN3, MAP4K1, MGAT1, OTULINL, LGALS9, ROGDI, PLEKHA2, SAMD10, DTNA, SNX29, SCO2, SGK1, KCNAB1, POLRMT, TTC39B, EPB41L2, NDUFS7, SLAMF7, SNX30, RPSA, BRI3, CD83, GYS1, NFKBIZ, SHANK3, P3H2, IFIT3, HERC4, SNRPF, HK1, CCPG1, GATD3, TNFRSF14, MRFAP1L1, UNC93B1, ASCL2, CNST, NAV1, KCTD15, DOCK5, PROK2, HIGD2A, ATP5PD, CCL23, CMTM8, TERF2IP, TARS1, NAMPT, COA3, AMZ2, IQCK, SLC23A2, PIGA, TMBIM1, PIEZO1, DYRK4, TMEM97, NAP1L4, LYSMD2, SRSF7, OSBPL1A, DCUN1D3, SERTAD2, SPINT2, HOMER3, ABTB3, PTPRF, PTGER2, WSB1, SERINC1, RPGR, TMEM126B, DNMT1, DCPH1, KDM6B, D2HGDH, TMEM94, UBE2F, AGO2, UBE2G1, ALDH1A3, ATG7, CD302, GIMAP6, KDSR, CHCHD6, GTPBP6, MPP1, NAGK, P2RX7, KCNK6, TSPAN3, ZMAT3, PTGFRN, GJD3, ZBTB21, BCL3, IKBKE, RUBCNL, IL19, GLA, BPHL, RIMS3, CHSY1, OLIG1, PYCARD, GHDC, TSPO, PLCG1, SELENOP, PUM3, SLC45A4, CTSK, EEF1B2, SYK, SULT1A1, PPP1R15A, SMARCC2, ARID3A, SLC2A9, LDHB, GPR65, MIDN, GPAT4, CD300LF, CAPN1, SKP2, GALR1, SRPRB, TIFAB, SMARCD2, HSD17B8, TTC39C, MAPRE3, APCDD1L, PMM2, WDR75, CLN8, PCCB, HS3ST2, GREM1, KLF9, HENMT1, FPR3, CFD, LRRC25, AP1B1, IL1B, CD55, IFI30, RPL36, FCAR, RYBP, IGF2BP2, TNFAIP3, CD38, CAMK2G, VPS16, RPL10A, ABCA1, VKORC1, ADO, CXCL16, FCN1, STEAP1, ATP6V0A2, FARP1, TNIK, XPO5, ETV5, PRNP, HSP90AA1, NAGLU, ACP2, H2BC12, DDX55, CALM2, BRPF3, GGA2, PTK2, C1QBP, SLC25A43, GCLM, CERS5, TNPO1, OGDH, FOSB, LMNA, TNIP3, S100A8, TRAM2, CDK5RAP2, LRG1, IL3RA, MXD1, FOXN3, EPB41L3, IRAG2, NFAT5, PTGS2, MED25, CEBPA, SLC46A3, SP140L, CEP192, GCAT, BANF1, MCEMP1, TPST1, COBLL1, ATG4C, ITPRIP, RANBP1, RPS23, MGST1, CLEC4E, POLR1E, TPM2, TPRA1, SORL1, NAB2, TSPAN7, CLNS1A, LHX2, MRPL3, CD1A, CELF2, ENAH, RABEPK, PTGS1, RPS4X, PRDM8, CD37, TRIB1, ARHGDIB, CORO1C, EHD1, UPB1, SCARB2, APBB1IP, HLA-DMA, DUSP23, METTL17, IFITM3, ITPA, TTF2, HLX, TMEM52B, TRIP6, GNA15, SLC40A1, UQCRH, CDC16, MRPL2, TPST2, ATP1B3, RIPK2, SDS, MT1B, SEMA4B, GPR68, DBP, MFSD2A, PRKCQ, HES1, OLFML2B, PPP1CA, MAMLD1, WWP1, CD1B, TRIM24, TIMCC, PDE4B, KIAA0930, AQP9, PILRA, LDAF1, SPATA7, CASP5, RASD1, COQ10B, CXCL1, NBL1, ZDHHC8, SLAMF9, NDST1, CASP1, RHBDF1, GAL3ST4, RPL6, SORT1, AHCTF1, CELF6, SC5D, SLFN11, MAF, KIAA0513, DHRS9, SERPINH1, CDAN1, TACSTD2, LSM2, CCDC134, MT2A, MTFP1, ST3GAL5, TGM2, DSE, RPS18, H2AC6, TNFAIP8, PLTP, ST3GAL4, USP13, LYAR, NTPCR, KLHL23, CTBS, FAM20C, QDPR, CRLF3, MAN1B1, PLCL1, DMAC2, EMC7, PRRC2C, DMXL2, MCOLN2, PACSIN2, HNRNPAB, CACNB3, SLC22A1, WASF2, TM4SF1, HS3ST1, IFNGR1, ADAP2, OLR1, ADCK2, PNMA2, RAB21, PGAM1, RILPL2, STK4, PYGB, STK39, CBLN1, MRPL41, RPS5, CALM3, SIX5, AXL, UPP1, CDC42SE1, RHBDD2, PAG1, CLEC2D, CDC42SE2, MMP19, DENND3, FAM50A, ANKRD33, TNFSF13B, COX10, CLEC4A, TNFSF10, ACAT2, PLEKHG2, ZBED1, EML4, STAC, CCDC57, IQGAP2, TUBB, MACROH2A2, ZFYVE26, TPD52, RFTN1, NOL6, TSFM, ALDH7A1, BMP2, IVNS1ABP, GATM, CXCL2, SNX6, NFIL3, SLC2A3, LRP12, ARHGAP45, ADRB2, AMPD3, CIAO1, ABHD17C, ARHGAP15, SNRPD2, RPS13, DHRS3, SH2D3C, LCOR, VAMP8, CDK5RAP3, PENK, IRF8, CISH, TMEM45B, BBX, ID3, TM6SF1, TNK2, DDT, HIVEP1, ST6GALNAC2, ZMIZ2, TRAP1, MRPL38, CD274, TP53I3, NECTIN2, SRRM1, ASB13, LTA4H, SELENOM, MAN1C1, GPR141, VASP, LTBR, ACSS1, CD1E, MT1G, CEMIP, KMO, EIF5, ALOX5, ISCU, SLC27A1, IL21R, ZNFX1, LHFPL6, RASAL1, CLIP2, B4GALT5, MYO9B, HLA-DQB1, TOMM40, INSIG1, MYH11, PWP1, MT1F, ATL1, PPP2CA, RIOK3, P2RY8, MRPL35, NME1-NME2, CCDC170, BICRAL, CYP26A1, PHLDB1, NAT10, ADAMTSL4, PTPN12, G3BP2, NCOA4, STK40, TFPI, ACSL4, HSPH1, SULT1A3, EPSTI1, SLC18B1, EBF1, RAB29, TPI1, ACTR1B, IDE, VDAC3, PARP9, BATF, RPUSD2, GSDMA, NDEL1, GALNT18, TAX1BP1, TCN2, PLAAT4, PLXDC2, RIPOR1, PGM1, TMEM37, DCANP1, SLC30A3, CDKN2D, MAOA, PLGRKT, C1QA, SFXN5, GRAMD1A, DENND1B, PICK1, C1QTNF1, SAMD9L, RGS18, XPO6, NCEH1, LCP1, MAP3K7CL, PCMT1, PDLIM7, ASGR1, GALNT1, DCBLD1, RAB5A, MT1M, SLC29A3, ANKMY1, MSC, RPS11, RAB40C, MAPKAPK3, CAMKK2, INPPL1, ANKRD22, LRSAM1, HLA-DPA1, RRAGD, RAB31, NSMAF, CCL13, HEATR1, SS18, FGFRL1, NHLRC3, MCM2, SIDT2, IDS, RPS6KA2, UBE2J1, TBC1D2, NUBP1, MPZL1, BAMBI, SRSF8, MCTP1, EIF3G, RPL17, FUOM, PIN1, SLCO2B1, PPFIBP2, H2BC21, CRELD2, SEMA6B, SCAP, SLC29A1, TMEM192, PLSCR3, HSPA1A, IL36G, ZZZ3, GSTT1, PFKL, DNAJA3, GLS, CITED1, GRAMD4, PTPN13, PECAM1, PLXNA1, NFKBIE, FXYD6, CD74, MYOF, RAB38, KIF13B, RNF130, MMP14, HK2, MAPK7, CTTN, SPINT1, NCOA7, TTC27, TESC, MRPS27, GCH1, CDC25B, IGFBP7, SLC68A1, H1-0, CLK1, PARP1, MAD2L2, TRAPPC6A, LY9, ARRDC5, EREG, EDN1, SLC38A7, TECR, MOB3B, NFE2L2, MIIP, DESI1, MRPS6, CDR2L, SDAD1, ZNF470, NARS1, RMDN3, TCEAL3, MYO5C, NSUN5, RERE, ABL1, C1orf162, MMP10, ZNF593, RPL5, RWDD2A, CCDC50, CDC42EP4, DNAJA4, TSHZ3, RPS15, MYO7A, ERO1A, UAP1L1, PPM1F, CCL19, ACOX3, RNF166, PIK3IP1, MBOAT1, TSPAN32, SUMO3, KCNJ5, PRKDC, HCAR2, DTX2, TYSND1, RPS17, ATP2C1, CORO7, CLYBL, ARL2, PHF11, ABCC1, KCNK4, RPL18, LUZP1, SCN1B, PLPP3, SLC17A9, NLN, PPP2R5D, PHF1, SDHB, LETMD1, PABPC4, ECH1, TP53INP2, CLIP1, GEM, NXT1, NOCT, RPS14, PLA2G15, GPI, ANGPTL4, ADHFE1, RGS19, MARK2, PRCP, EGLN1, MGLL, TLR5, SH3PXD2B, CKB, ARHGAP19, C2, TSPAN4, DENND11, LLGL1, HACL2, CSNK1E, RPL22, ELP3, SLC5A6, ADCK1, EIF2B4, ELAPOR2, RAI14, CXCL8, MS4A7, POLR3K, RPLP1, SHMT2, SORBS3, ZBTB17, NOL3, GFM1, NEFM, PARP12, LMNB2, MAD1L1, PLAC9, MRTO4, CLDN23, CRIM1, FBXO21, ARK2C, ADGRE3, GAPDH, BTN3A1, BHLHE41, UQCC2, IL2RA, TLE4, CNKSR3, TMOD1, KLF11, FERRY3, ADORA3, BIRC3, CXCL6, HTRA4, PLSCR1, CDCA4, AKR7A2, GBE1, AKR7A3, TMEM147, NIBAN2, DNASE2, SERPINB7, SCAMP3, ALCAM, TIMM21, SUCLG2, RHOBTB3, ATF5, NTAN1, INSIG2, MYADM, IGF1, LAD1, ACY1, SELENOT, ARHGAP25, PPAT, RALA, P4HA1, SF3A3, TNS1, MID1, NUDT14, DUS3L, RPL27A, SPHK2, TRAPPC2L, HAGHL, CYTIP, PLAGL2, LNPK, ERP29, PDHX, ITPK1, RHPN2, ARRDC3, FCRLB, EGR2, PCBD1, MS4A14, YPEL4, BEX3, FYB1, AHR, TMEM138, LITAF, HILPDA, MYO1G, VPS37C, SPSB1, FERMT2, GCKR, TMEM219, ANAPC5, TUBGCP2, LYPLAL1, TAGLN2, SH3PXD2A, INF2, IL7R, HIF1A, GLG1, NAAA, RASSF2, RAB8B, XAF1, BNIP3, GPR84, PKD2L1, SNX11, IFFO1, ITSN1, PHF13, PRSS3, CPVL, BTBD6, BTK, POMT1, SERPINB2, MSR1, NUPR1, NUP160, ARL6IP5, PRDX6, CDKN1A, PNPLA7, SPRY2, FOLR2, ELL, TMEM150A, MBP, PKM, MTHFR, TOP3A, PTPN2, UNKL, EIF1B, CACNA2D3, NLRP3, LGMN, TPMT, MT1A, OSTM1, PNPLA6, REEP4, FKBP15, LFNG, KCNMA1, TESK2, ATP2A3, RGS12, MFNG, TMEM50B, POLR1D, SHPK, PRKAA1, RPS3, PRKCH, FNDC4, LRRC8D, SHMT1, PTGR1, GNPDA1, HES5, EFNB2, ARHGAP20, SLF2, FEM1C, RCSD1, TMEM39B, SLC17A7, DOCK2, MICALL1, LMO2, GADD45A, TNFSF9, NPRL3, PXYLP1, ASPSCR1, EPAS1, POC5, ANG, PHF14, EXOG, SPAG9, TOMM20, MCEE, AKR1C4, WTAP, CMTM7, GPX1, MUCL1, PPP1R18, FTH1, GAD1, EEF2K, CREB3L2, MZF1, LIMS1, MAN2C1, ATIC, ZDHHC14, ARMCX1, AKIP1, ITPKB, DAGLB, KIFC2, PFN1, TOM1, MVB12B, HSP90AB1, SESN1, DDX41, LILRB2, SRGN, BOP1, ACCS, CYP27B1, KAT2A, NOP53, RUVBL1, MMP7, ZNF573, RPL32, AZIN1, CTDSPL, PRKAR1A, PSMB10, PIM3, TLR7, WWC3, LPCAT1, RNASET2, TNC, LAPTM4B, ARF4, CLDN12, TXNRD1, SSBP2, CMC2, ATM, ASCC2, REPS2, BBS4, LAMA5, IRAK2, ELL2, WFS1, HLA-DQA1, TUBB6, METTL1, CD58, SLC8B1, MIF4GD, PMP22, SERGEF, NDUFA8, SDF2L1, CSGALNACT2, YWHAH, PAPSS1, GADD45B, FAM117B, FAM107B, AKR1A1, H2BC5, SERPINB1, TMEM63A, MNDA, UBE2G2, COA1, NUB1, SMTN, PFKP, OSBPL8, SNCA, SPTAN1, ERRFI1, EEF2, GART, MFSD1, IMP3, BTG2, TLR2, SEMA4D, HSDL2, GRPEL1, GALM, SLC30A2, DNAAF9, SLC39A3, CEBPB, KCNJ2, CBLB, IGFLR1, PELI2, SERPINE1, CA12, COMMD9, CEMIP2, ORAI1, ARHGAP4, MAP2K1, OXLD1, HAVCR2, QSOX1, NPTN, CSF3R, JAML, GIMAP5, IER3, ARHGAP24, TMEM109, PGM3, DCTPP1, L3MBTL3, FAM111A, CAPN3, DCP1A, ASMTL, PRXL2A, PVALB, KCNJ12, GFRA2, TMEM268, PRDM1, REPIN1, CCNE1, CITED2, AKAP7, ANTXR2, SLC11A1, PIR, USP22, BCS1L, NFKBIA, FCGRT, DENND2D, XPO1, PHF21A, SOCS2, VASH1, ABHD10, WDR18, DDA1, SHISA5, CLEC16A, IDH3G, TXNDC11, ANKFY1, CD84, EIF2A, NISCH, PANX2, SDSL, ERCC2, MAPKAPK2, ZMYM6, TRMT1, AP2A2, RPL3, CRISPLD2, SLAMF1, FBXO30, AP4B1, FCGR2A, GLIPR2, UBE2K, GNB4, CAVIN1, NAA10, MUC1, RAI1, BTG3, BAIAP2, PUF60, TRAF5, SLC20A1, PTPN1, ALDH2, ACAT1, MTF1, SLAMF8, DRC10, ITPRIPL2, SIRAL2, SELENOK, ABTB2, SLC25A19, YBX1, TTYH3, ELMO1, IL6, PRR5, HBEGF, PPIC, SND1, SCARB1, SLC30A1, DRAM1, F13A1, PGK1, NNAT, CHIC2, TXNRD2, CTNNB1, ATP6V0E2, FRMD6, LSM7, PEMT, ASAP1, TMEM86A, DYNLT3, ZFAND5, EBI3, EIF2S3, NAV2, ATP6V1G2, PI4KA, HSPA6, MAPK6, PGAM4, SRGAP2, CBX6, IER5, GPSM1, PAK1, CENPB, ZNF319, ANAPC1, LRRC38, TSPYL2, SLC37A4, SLC41A2, SYN1, CCL4L2, BMP6, RAC2, TMEM62, MRPL23, GIMAP8, FOSL1, CD14, CIITA, CD40, GPR183, JUND, MIMS2, TRABD, GNG7, MST1, GPNMB, HLA-E, SPI1, TIMP1, SERPINB9, DGLUCY, FYN, GSPT1, CHAMP1, HLTF, VAV3, CPEB4, KMT2C, CSF1R, GIMAP4, LTC4S, RB1CC1, SEMA3A, H2AC18, WDR12, FBP1, CHMP1B, TLE3, CDK5RAP1, ADCY7, IPO11, RPL26, AP1G2, E2F3, PTPRE, SLC16A5, BCOR, TAB1, FBXL20, BAG3, DKC1, KCNJ15, NOXA1, NKTR, PALLD, HAUS7, RPUSD4, WLS, HSP90B1, CHI3L2, TMEM44, AIMP2, SCCPDH, NEU4, GPS1, SETDB2, USB1, RPL15, GBGT1, ARNT2, GCNT1, BTG1, SNRPN, MCL1, EIF2AK2, HDDC3, SPPL2A, MRPL37, BST2, SHKBP1, PRKX, MAST3, TMEM140, ZDHHC18, SMAD6, DGCR6, NDRG1, HLA-B, ANKRD9, PSMB9, CSK, SASH1, ZKSCAN4, RGS2, ZDHHC7, ARRDC4, BNIP3L, GRN, POR, DPH2, GEMIN4, PDPR, LPAR5, AKNA, SNX5, AHNAK, SSH3, PHACTR1, CUX1, ANXA1, ADCY3, TMEM119, COX17, CNN2, LRRC75B, CLDND1, DPEP2, WDR74, ADORA2A, UGP2, TAGLN, CORO1B, RPL35, HERPUD1, BEAN1, EID3, RET, LAMB3, UBR4, TWSG1, TGFBRAP1, PGRMC1, MTHFD2L, PLEKHH1, TMEM158, HTR2B, RRS1, VARS1, ICAM2, DIMT1, CES1, SLC7A6, RENBP, DNAJB1, PWWP2B, TBC1D10C, PI3, CLIC4, CD47, ACVR1, ITGB5, CEBPD, ARFGAP3, HPS4, NPM3, QTMAN, MPV17, TLN1, TMEM51, MTURN, ATP13A3, RNF220, SLC36A1, MDP1, FN3KRP, TFAP2A, PTAFR, BTN3A3, LIN7A, UBXN11, FILIP1L, PDE4D, HHEX, ADAM17, TLNRD1, SIN3B, TBK1, CMKLR1, GLRX, PTPRM, SELENOW, SUMF2, CFB, TLR6, KCNK12, TMEM45A, SUSD6, NDUFB10, NR2C2, ARHGEF3, LRPPRC, FARSA, NDRG2, ZHX2, NIBAN1, PGGHG, ENTR1, C1QB, SLC38A2, HMGN1, ANXA5, PITHD1, BORCS6, BHLHE40, DISC1, TRIM28, RCAN1, SPRED1, DNAAF1, CCND3, CXCR5, STK26, PER3, PTTG2, PLA2G12B, OSBPL5, IDH2, EVL, PIP4K2A, SNU13, RNF145, FASN, SERPING1, THAP11, PTGIR, SLC25A39, BNC2, TMEM50A, ATP5F1D, RPL18A, NSFL1C, ALG3, LRP3, THADA, RNASE1, ALOX5AP, PRMT1, NDST2, SERBP1, RRAD, PHF10, RACK1, F12, EVI2B, FAM13A, GM2A, CYFIP1, SLC9A9, GPR35, CLDN7, ERCC1, SLC39A8, TPP1, ITGA5, ZBTB46, PCNX1, TAF6L, SRF, ARHGAP30, MERTK, PRPSAP1, MAP1LC3C, GLIPR1, DENND5B, MGME1, VAMP1, BTN3A2, COX19, NR2F6, DDX10, PDGFB, HACD1, RNPEP, SLC2A14, CCDC6, EIF3M, BRMS1, EMILIN2, SMCO4, SOWAHC, HBP1, ITM2C, DAP3, FZD2, DENND6B, SLC33A2, SNX10, SMPD1, DNAJB9, MICOS13, NAB1, CD36, CHPT1, TTC3, CBLN3, THOC6, GSTK1, N4BP1, SDC4, PDXK, BEND6, GPR82, CYBB, SSH2, TNFRSF21, OSER1, CD163L1, TLN2, EFEMP2, ACYP1, ATP5ME, FOXN2, SLC31A2, STK33, JARID2, MICAL1, ICAM5, CYB5D1, TNFRSF1B, HFE, AURKAIP1, PARL, COL23A1, TKT, BASP1, PIM2, NFKB1, DENND5A, VEGFA, TGFA, DDB1, P2RX1, PHPT1, PRKCA, CEP135, SIPA1, MCM3AP, NRROS, SVIL, CCL3, MRPS18B, AKR1C2, C6orf136, CANX, RASSF1, C2CD4B, PRSS53, P2RX4, KLHL21, ACP5, GRAMD2B, SLC1A3, PCCA, TIMP2, CHST13, UCHL1, GAB2, GLIS3, DHX37, PCBP4, TBC1D7, ANKS1A, PDPN, SARAF, TIPARP, ATOSB, CCL20, CRIP1, ANKRD34A, APEX1, SLC16A6, RPP21, FNTB, PICALM, DHRS1, AOX1, FKBP5, MIF, CUTA, FAAP100, AMT, ECHDC3, HLA-A, UQCC1, APPL2, EXOSC5, ABHD8, RPS6KA3, ERP27, PRRG4, SPECC1L, CLEC5A, IDH3B, PLAU, TREM1, DCAF6, GSTM1, FLVCR2, HM13, CDKN2B, HTRA2, BIN1, NUP214, NECTIN4, PSMA6, LSS, SCIMP, IL15, HSPD1, SULF2, DDX59, RUNX1, SLC12A9, APOC1, PFKFB3, NRP1, SUPT5H, SAMSN1, SAMM50, RNF24, NCR3LG1, ABCA7, SLC3A2, CLCN6, DPYSL3, CFAP44, PAICS, RGS1, VPS9D1, NCS1, CD151, MTO1, GAS6, BAIAP2L1, STAT4, PGS1, PARVG, ZNF689, PIF1, SLITRK4, ERAP2, SRA1, KLHDC8B, LRP8, CTSC, NCF1, ZBTB43, ARHGEF6, FBL, ID1, KIAA1191, ARHGEF18, CD48, TMEM217, MRPL12, IRS2, ARL5A, CORO2A, CD82, PPA2, MVP, HLA-DRB3, DUSP5, CD226, LRPAP1, FIS1, C1QC, CDK11A, C2CD2, NT5C, BAZ1A, FLOT1, MAP1LC3A, CABIN1, ADM, IFI16, MAP3K20, MEF2C, PGAP3, MAFF, SLC44A1, BSCL2, PUS1, PON2, DUSP1, CAD, STX1A, RAB11FIP1, EIF3B, SYS1, EIF4B, MATK, NDUFB7, MMP1, STOX2, IL10RB, LPAR3, ARHGAP22, HIGD1A, GALK1, GALT, MED8, ZBTB4, MCM3, STEAP3, DUS2, ALDH3A2, EIF3L, FGD3, HES4, TXN, TNFRSF12A, SGCG, PPP1R13B, H2AJ, ANKRD10, MB21D2, METRNL, PTPRO, SH3GLB1, RPS6, DYNLT2B, DRAP1, GPR137B, ERLEC1, STRN3, KLHDC9, KIF1B, LRIG1, BMF, TOB1, SLC25A37, KCTD5, SLC2A5, RAB40B, PPT1, GAS7, C1orf122, TNFSF12, ZFYVE19, KBTBD8, MRPS9, SPATA20, RPF2, CA2, MACIR, CPSF1, BLVRA, MLPH, LYL1, ABCC5, WNT6, TRIM36, FPR2, RNF44, CYC1, ZFAND2A, RAD51, CCDC106, INPP5D, CNIH4, CMBL, BOK, AGPAT5, STAB1, NLRC4, VGF, RTL8C, ZNF524, HLA-F, FBXO32, GCHFR, MMS19, IMPDH2, ALDH1A1, CDK4, NR4A2, ATF3, MTSS1, KCNMB3, SFXN4, SEC61G, DUSP6, GAMT, CMIP, GFPT2, CARM1, TBC1D14, SLC45A3, DCTD, LIPA, GAPT, SCAMP1, DNAJC3, CLEC4D, TRIP10, ATP5MC1, MCOLN1, POLE3, TCEAL9, BRSK1, IL13RA1, SPSB2, PHF20L1, EGR1, VCL, CES3, SLAMF6, DACT3, NDUFV2, IL15RA, NSF, HSPA1B, PSTPIP2, HES2, LILRB1, ENTPD4, COQ10A, EEF1G, QPCT, FOXO3, CCL3L1, CYTH4, IL16, ZP3, NCF4, SERTAD1, FUCA1, PEDS1, BRAT1, RIPK3, ENOSF1, GGCT, MT1E, TM7SF2, TMEM218, TMEM88, UBAC1, DCSTAMP, MAP2K4, EIF4G1, PPBP, NBPF1, FKBP1A, SIRPA, EMILIN1, MRPS35, SLC25A23, ENC1, PNRC2, MLLT10, AK2, CHMP5, KCTD20, ITGB8, P4HTM, OSBPL3, PRKCB, HPS3, CHPF, OAT, GATD1, EIF3D, GPATCH4, PTPN6, SGPP2, RND3, ST3GAL2, AMDHD2, ZC3H12A, FPR1, METAP1, MS4A6A, CIAO2A, C17orf58, MRAS, ACTN1, ABCE1, CTSA, CAB39, VNN2, COL7A1, RASGRP3, DSC2, ABL2, DISP1, PHB1, DDX47, TNFRSF6B, YPEL5, SBNO2, SPOP, CYB5R3, COMP, DEF6, VCAN, DNAJB5, BCAR3, LRP10, NDUFS8, ODC1, RUNDC3A, NANOS3, ULBP1, AHCY, ETS2, CKAP4, FJX1, HMOX1, UBA7, RALGAPA1, VEGFB, SRXN1, RUSF1, SNX2, ZNF362, TNIP2, TSEN2, PRDX1, PMFBP1, ENTPD6, P4HA2, RPL12, LRRC32, HOXD12, ANKDD1A, HSPA2, HIPK2, DNAJC10, ADGRA2, MAP3K6, COMMD4, CD320, ZCCHC24, MAFG, DYRK2, PCYOX1, DSTN, GLRX5, HIBADH, MARCKSL1, PSTPIP1, MAEA, EXT1, PLEKHA7, SOD1, C1orf115, RHOC, ACKR3, SLC7A8, CD4, DNAJA1, HDHD5, UBL4A, ANAPC4, PAPSS2, TRAF1, HACD3, TMEM38B, PID1, PIM1, EIF3E, FGD2, CYP1B1, TMEM132A, RITA1, YWHAG, APBB3, FRAT2, MLLT11, ZYX, KLHL22, LPAR6, LDHA, TSNAX, CNDP2, FGL2, NUP62, FOXO1, DPP7, TPCN1, OPA3, HEBP1, RSRC2, RARRES1, CNRIP1, ULK3, COMMD6, BAG6, NTRK1, BANP, CD80, SERPINA1, ABCC4, MBOAT7, VNN1, CALD1, ANO6, YRDC, ATP5F1A, FAM156A, MMP25, HIP1, UBE2H, RAB3IP, MRPL18, MT3, ARHGAP17, FRMD4A, ANKRD46, LAMTOR4, LAMB2, H2AC20, RIT1, CCM2, LYN, ACTR5, OSGEP, DPP9, NSL1, RNF144B, EEPD1, CREG1, COL13A1, TSC22D1, BIRC2, LGALS3BP, PRR16, PFAS, MID1IP1, ADARB1, AKAP11, AGRN, P2RY11, HLA-DRA, NPTX2, ATP6V1H, MGST2, TCEAL8, RGS16, LRRK2, TNRC6C, FBXO33, SLC27A3, LILRA3, DNER, SH2B3, CTNS, NRIP3, DYSF, CCL4L1, PAQR7, ASPH, CD9, CDK10, SMARCA2, CDC37, GAA, ZFAND6, SOD2, MAT2A, SLC7A11, IRAK1, TUBA1B, CSRNP1, RNF13, PCSK5, DDX19A, NDP, ARC, HCK, SUOX, FCAMR, IFIT1, ADAM10, FAM219B, OSM, PSMB8, PAOX, OTUD1, STAT2, FAXDC2, TEX2, ZSWIM4, PAGR1, CERS6, IMP4, IL1RN, LYRM1, MLKL, ETS1, RASSF7, ICA1, PNPLA2, CTSS, CDCA7L, TRIM44, ZMYND15, STARD3NL, NT5C3B, RNF135, ZFX, CPAMD8, HS1BP3, RPS9, SPHK1, RCBTB2, GMDS, HSPBAP1, CXCR4, CCL3L3, DNAJB6, RAD51AP1, ARMC7, GARRE1, TLE5, OSGIN2, RAB7B, TNFAIP2, PDIA6, WDR91, EIF4E3, ING5, UGDH, MOV10, PANX1, NR1H3, GNA12, MCUB, S100A9, RAPGEFL1, TNFAIP6, VLDLR, RHOT1, GRAP, TTC7A, SESN3, CDC42EP2, PLAUR, NAPRT, MTHFD2, URI1, NOTCH3, ZNF581, TSEN15, HSPE1, IDUA, ADA, CTHRC1, MRPL24, ST6GAL1, SCML1, USPL1, ATP5MC2, TXNDC5, PPP2R2B, RHBDL1, LY86, CAT, DHDH, RASL11A, FAU, HCAR3, ENPP2, AARS1, EBAG9, OSGIN1, KIF5B, IL4I1, TRAPPC14, TCEAL4, RANBP10, BCL6, CCL1, IFITM2, TBC1D9, ATXN3, CTSH, CCDC86, PLAC8, E2F7, ILF3, CASP7, RPL4, HLA-DPB1, WAC, ADGRE1, OPRL1, GJB2, VPS8, PAQR8, MAPK1IP1L, MCCC1, KCNN4, TIMM44, CFH, PTEN, SPRED2, ADGRE2, NME4, SRM, TTLL12, PECR, AFG3L2, HLA-DRB4, SULT1A4, GUSB, SLC38A1, UROS, PRMT2IP, SPIDR, ARHGAP9, CCL2, NPEPL1, ACVR1B, MYBPC3, MYH9, QSOX2, GOLM2, COXFA4L3, ESYT1, GEMIN6, CHCHD10, PLOD2, PPP3CC, CD300C, PLP2, PPM1G, GPR132, RAB3IL1, MPPE1, SIGLEC10, VPS37B, EPHX1, GPD1L, VAT1, IL24, CCNA1, GNPTG, EPDR1, TRAF3IP3, RAB9A, SOCS3, SESTD1, ATP7B, GLB1L, NREP, SEC61A1, RAB13, GSE1, SRGAP1, EZH2, ATN1, SMOX, ZNF395, CARD9, LIMK2, F3, UCK2, NCOR2, KYNU, SIDT1, NUCLEOLIN, SERPINF1, AKR1C3, HAMP, ATOX1, STAT5A, PPIH, AGAP6, BCAT1, SNX25, PPP1R21, CSRP2, SGF29, RAB32, ACSL1, RGS10, POLB, MMD, GK5, SLC22A23, SMPDL3A, HESX1, CYP2S1, FKBP4, DNAJB12, ARID5B, PLPP1, OXA1L, IDO1, COA7, BUD23, CAMTA1, TUT4, UBAP1, VSIR, RPL13A, CSAD, NPRL2, PPM1H, OSBPL7, ZFP36L2, BSDC1, HSD17B14, CACNA2D4, IFIT2, SNN, GAS2L3, CXCL12, DUSP2, TIAM2, ADAP1, ATP6V0A1, INTS9, HLA-DMB, WIPF1, UBE2L6, SEMA4A, ZRSR2, APIP, A4GALT, GLMP, NHP2, ADISSP, KANSL1, WDR6, EVA1B, INTS3, SBF1, SYTL3, RRP12, MXI1, DDIT4, GTPBP3, IFNAR1, EEF1AKMT3, NADK, FOXD2, ATL3, NDUFV1, MAP2K3, GFOD1, PGD, CSF2, IMPA2, GPHN, NUP93, HLA-DOA, TUBB3, PARVB, CRYZ, TANK, WDR45B, KIFBP, CCM2L, SLC2A1, MT1H, VIM, SMS, FOXRED2, HADH, COLGALT1, PPARG, SLC7A5, CALHM2, MT1X, GPR162, C1RL, RPP25, IL11RA, ECHS1, NIP7, G0S2, USP3, RPL27, LILRB5, AGPAT2, SDC2, AFF1, MPC2, CHKB, NQO1, DNPH1, ENTREP1, LY96, CPNE8, TNIP1, SARS2, FXYD5, RARA, PNPO, DPY19L2, LPAR1, SOCS1, SLC38A6, TENT5A, MRPS25, TRAF3IP2, ABI3, PMVK, RPL19, PDK3, MSANTD3, NEURL2, PLAGL1, CLEC10A, ADAMDEC1, MRPL17, TOR3A, FLT3, CYBRD1, LEPROTL1, TM9SF4, DHDDS, CTSF, CYB561, PAFAH1B3, SYTL2, ITPR3, FES, FAM124A, CD44, RUNX3, SPIRE1, FCER1G, CSRNP2, PEBP1, MCM6, ACO1, CUEDC1, IL18BP, BCL2, KCNQ2, WNT5A, BCL2L2, YBX3, MACROH2A1, LAMC1, CXCL5, SERPINE2, APP, GK, SLC43A2, KCNJ4, GLDN, MMP12, PHLDA1, RAB20, SCG5, SLC1A5, APRT, GSTM2, CIPC, CALU, ITGAV, PJA2, SLC8A3, TMC6, CXCL10, SLC6A6, STX11, GABARAPL1, CILK1, CLEC1A, PAQR4, SLCO4A1, HMBS, MYDGF, RASL10A, GLTP, THOC1, PLCXD1, MAP3K8, KHDRBS3, ATP6AP1, ABHD12, PSD3, SLC66A3, ANKRD35, COL2A1, AP3B2, THEM6, PHYH, IL1A, CSF2RB, ZDHHC16, DEAF1, SLC22A5, SERPINB6, NMRAL1, SERPINB8, EPHB2, NDUFS3, BACC1, PTOV1, HEG1, TOP1MT, KLHDC4, ALDH3B1, SLC15A4, PPP1CC, NDNF, SLC16A10, DOP1B, TMEM160, CHST15, ZMYND11, AOAH, PLCB2, KANK1, SYT11, STN1, CRADD, CLCF1, ZNF74, MRPS12, PPP1CB, APMAP, PRDX5, TRIM32, SRGAP3, NOAZFP, SLC9B2, SLC2A6, S100A10, DDX39A, ADA2, TGIF1, BCAS4, STXBP5, DDX1, CSRP1, HPRT1, TMEM243, DEXI, ARHGAP23
